Paper: PMC9570165
Source: Rummagene, which extracts columns of genes from supplementary tables. Genes are given as human symbols even where the study used another organism, and not in the table's order.

Column: ijms-23-11751.nxml--Enzyme
Caption: selective probe substrates for CYP 1A2, 2C9, 2C19, 2D6 and 3A4 are summarised in **Table 4**  Simulated and observed parameter ratios defining the difference in exposure to probe substrates between MAFLD and healthy controlsCYP1A2Cmax ratioClozapineCYP2C9CYP2C19CYP2D6MetoprololCYP3A4
Genes (5): CYP1A2, CYP2C19, CYP2C9, CYP2D6, CYP3A4
